Paper: PMC8918506
Source: Rummagene, which extracts columns of genes from supplementary tables. Genes are given as human symbols even where the study used another organism, and not in the table's order.

Column: Table_4.xlsx-Cell_type_annotation-Unnamed_9
Caption: markers were significantly upregulated in the elderly group (log2 fold-change = 0.62 ± 0.18) (**Supplementary Table 4**)  Click here for additional data file
Genes (20): AJUBA, ALDH3A2, COL17A1, CYP26A1, F3, FHL2, FLRT3, GSTM3, IKBIP, ISYNA1, LAMA3, LGALS7B, PKM, PLEK2, PTMA, RAB34, SLC38A5, TGFBI, TGM1, TNS4

Column: Table_4.xlsx-Cell_type_annotation-Unnamed_11
Caption: markers were significantly upregulated in the elderly group (log2 fold-change = 0.62 ± 0.18) (**Supplementary Table 4**)  Click here for additional data file
Genes (20): ATP5F1B, ATP5F1C, CA8, CKMT1B, COX5A, CYC1, CYP26A1, EGFR, EPHX1, GPX2, GSTP1, HPGD, HSPB1, IGFBP3, KRT4, LGALS7B, TXN, UQCRB, UQCRC1, UQCRC2

Column: Table_4.xlsx-Cell_type_annotation-Unnamed_13
Caption: markers were significantly upregulated in the elderly group (log2 fold-change = 0.62 ± 0.18) (**Supplementary Table 4**)  Click here for additional data file
Genes (20): ALDH1A3, BCL2L14, BPIFB1, CRABP2, CST3, CYB5A, DPP4, GALE, GALNT7, GPX8, KIAA0319L, MARCKSL1, MB, MET, MYO1B, SDK1, SLC12A2, SLC6A14, ST6GAL1, TGM2

Column: Table_4.xlsx-Cell_type_annotation-Unnamed_15
Caption: markers were significantly upregulated in the elderly group (log2 fold-change = 0.62 ± 0.18) (**Supplementary Table 4**)  Click here for additional data file
Genes (20): AKAP13, APOL1, DHRS9, F3, GK5, HEBP2, IBTK, IRGQ, LETM1, MGAT4B, PARP14, PDP1, PGM2L1, PTGES, S100A6, SLC25A23, SLC6A14, ST6GAL1, TRIM16, VCL

Column: Table_4.xlsx-Cell_type_annotation-Unnamed_17
Caption: markers were significantly upregulated in the elderly group (log2 fold-change = 0.62 ± 0.18) (**Supplementary Table 4**)  Click here for additional data file
Genes (20): BPIFB1, CGNL1, CST3, DDAH1, FKBP11, GALE, GALNT7, GATM, GCNT3, GMPR, GPX8, HDLBP, JTB, MARCKSL1, PDIA5, PRKACB, SLC12A2, SLC26A2, TMED3, TTC3

Column: Table_4.xlsx-Cell_type_annotation-Unnamed_19
Caption: markers were significantly upregulated in the elderly group (log2 fold-change = 0.62 ± 0.18) (**Supplementary Table 4**)  Click here for additional data file
Genes (20): AZGP1, BPIFB1, CGNL1, CST3, FKBP11, FSCN1, GATM, GCNT3, GMPR, GPD1, MARCKSL1, MB, NUCB2, PEBP1, PHB1, PRKACB, SEC61B, SLC12A2, TMED3, UQCRQ

Column: Table_4.xlsx-Cell_type_annotation-Unnamed_21
Caption: markers were significantly upregulated in the elderly group (log2 fold-change = 0.62 ± 0.18) (**Supplementary Table 4**)  Click here for additional data file
Genes (20): ACYP1, ALDH1L1, APPL2, CES1, DDAH1, DHRS9, DNPH1, DYNLL1, DZIP3, FOCAD, GSTP1, IFT27, IFT43, IFT80, MORN1, MYCBP, NUCB2, PRDX5, TSTD1, UFC1

Column: Table_1.xlsx-differential_expression-Genes; Table_1.xlsx-differential_expression-gen_first
Caption: 254 proteins were downregulated in the elderly group compared to children (Figure 4A and **Supplementary Table 1**)  Click here for additional data file
Genes (618): A2ML1, ABCB10, ABCB6, ABCB8, ABHD11, ABHD14B, ABHD4, ACADS, ACADSB, ACSL1, ACSL5, ACY1, ACYP1, ADA, ADAM9, ADCK5, ADGRA2, AFG1L, AGFG1, AGK, AGPAT4, AHCYL1, AJUBA, AK2, AKAP12, AKR1E2, AKR7A2, ALDH1A1, ALDH1A3, ALDH1L1, ALDH1L2, ALDH3A2, ALDH5A1, ALDH9A1, ALKBH6, AMZ2, ANK1, ANKLE2, ANTKMT, ANXA11, ANXA5, APOL1, APOL2, APOO, APRT, ARFGAP1, ARHGAP8, ARHGEF6, ARMC10, ARV1, ASAP1, ATAD3A, ATAD3B, ATP11C, ATP2C1, ATP5F1B, ATP5F1D, ATP5MG, ATP5MJ, ATP5MK, ATP5PB, ATP5PD, ATP5PO, ATP6V1C2, ATP7B, AZGP1, B3GAT3, BAD, BAG1, BCAT1, BCAT2, BCKDK, BCL2L14, BCS1L, BDH1, BKGD, BPGM, BPIFB1, BPNT2, C13orf46, C1GALT1, C1orf52, C5orf24, C8orf82, CA8, CADPS2, CAMSAP1, CAMSAP2, CAPNS1, CARD11, CASP4, CBR4, CCDC86, CCDC90B, CCNY, CCPG1, CCS, CD151, CD47, CDC34, CDKN1B, CENPC, CEP131, CES1, CGNL1, CHAD, CHCHD7, CHDH, CHMP2B, CHN1, CHP1, CHPF, CHSY1, CKMT1B, CLPP, CLTA, CLTB, CLU, CNPY2, COA1, COA3, COA6, COL17A1, COLGALT1, COMMD10, COQ3, COQ7, COQ8A, COQ8B, COQ9, COX20, COX5A, COX5B, CRABP2, CROT, CST3, CUL9, CXADR, CYB5A, CYB5B, CYC1, CYCS, CYP26A1, DAG1, DARS2, DBI, DCBLD2, DDAH1, DDX49, DECR1, DHODH, DHRS9, DHTKD1, DIABLO, DMAC2L, DMD, DNM1, DNPH1, DOCK5, DPP4, DPYSL3, DVL2, DYNLL1, DZIP3, E2F4, ECHDC2, ECI1, EEF1B2, EI24, EIF2AK4, ELMO2, EMB, EMSY, ERP29, ESPN, ETFA, EXOG, F3, FAHD2A, FAS, FBL, FBLN1, FDXR, FH, FHL2, FKBP11, FLRT3, FMO3, FMO4, FN1, FNDC3B, FRG1, FRMD7, FSCN1, FUBP1, FYB1, GABARAPL2, GADD45GIP1, GALE, GALNT2, GALNT7, GATM, GCHFR, GCLC, GCNT3, GID8, GK5, GLO1, GLRX, GLUD1, GMPR, GPAT3, GPD1, GPD2, GPX1, GPX2, GPX8, GRTP1, GSTK1, GSTM3, GSTP1, GTPBP10, GTPBP3, HACD2, HADH, HDHD3, HEBP2, HEXIM1, HIBADH, HINT2, HLTF, HMGA2, HMGCL, HMGN4, HOMER3, HPGD, HRAS, HSCB, HSD17B8, HSPB1, HSPE1, IAH1, IBA57, IBTK, IDH3A, IFT27, IFT43, IFT80, IGF1R, IGF2BP3, IGFBP3, IKBIP, ING4, ING5, IRGQ, ISCU, ISYNA1, ITGA3, ITGA5, ITGB1, ITGB6, ITM2B, ITPR1, JTB, KCNK10, KDM4B, KHSRP, KRT4, LAMA3, LASP1, LETM1, LGALS3, LGALS7B, LIMK1, LIPA, LIPT1, LPCAT1, LRCH1, LRP10, LSM12, LYPLA1, LYRM2, LYRM7, LZIC, MACROD1, MALSU1, MAOB, MAP4, MAP7D1, MARCKS, MARCKSL1, MARS2, MB, MBOAT7, MCAT, MCCC1, MCCC2, MEAF6, MECR, MED18, MEST, MET, MGAT4B, MIX23, MKKS, MMAA, MOCS1, MORN1, MPZL1, MRPL12, MRPL13, MRPL15, MRPL16, MRPL17, MRPL18, MRPL21, MRPL22, MRPL23, MRPL28, MRPL3, MRPL37, MRPL38, MRPL39, MRPL4, MRPL41, MRPL46, MRPL49, MRPL53, MRPL9, MRPS11, MRPS14, MRPS18B, MRPS2, MRPS22, MRPS23, MRPS25, MRPS26, MRPS28, MRPS30, MRPS31, MRPS34, MRPS6, MRPS7, MRPS9, MSRA, MSRB2, MT-CYB, MTCH2, MTERF4, MTFMT, MTIF2, MTIF3, MTO1, MTRES1, MTRF1, MTX3, MYCBP, MYO1B, MYO5C, NAPG, NARS2, NAV1, NAXE, NDUFA11, NDUFA12, NDUFA13, NDUFA2, NDUFA3, NDUFA5, NDUFA6, NDUFA8, NDUFA9, NDUFAB1, NDUFAF7, NDUFB1, NDUFB3, NDUFB4, NDUFB5, NDUFB7, NDUFB8, NDUFC2, NDUFS5, NDUFS7, NDUFS8, NDUFV2, NDUFV3, NIPSNAP2, NME6, NMNAT3, NSA2, NSMCE4A, NTMT2, NUCB2, OGDH, OGFOD3, OPA1, OPLAH, OXA1L, OXSR1, P3H1, P3H2, P4HA1, PAIP1, PAM16, PAPSS2, PARK7, PARL, PAXX, PC, PCBD1, PCBD2, PCCA, PCCB, PCNP, PDCD5, PDE5A, PDHB, PDHX, PDIA5, PDK2, PDP1, PEBP1, PEX19, PFKFB3, PGLS, PGM2L1, PGRMC1, PHB1, PHLDB2, PHYKPL, PI4K2A, PIK3R2, PIKFYVE, PIP5K1A, PLD1, PLEK2, PLEKHA2, PLIN2, PLOD1, PLSCR3, PNKD, PNPO, POFUT2, POLDIP2, POTEI, PPIH, PPP1R26, PPP3CA, PPT1, PPTC7, PRDX3, PRDX5, PREP, PRKACB, PRPS1, PTGES, PTGR3, PTMA, PTPRG, PVR, PWP1, PYCARD, RAB34, RAB6B, RAC2, RBBP9, RBM19, RCC1L, RDH13, RFTN1, RGP1, RHOBTB3, RIDA, RIPOR1, RIPOR3, RIT1, RND3, RNF14, RPAP2, RPF2, RPL36A, RPP25, RPS10, RTKN, RTN4, RTN4IP1, S100A11, S100A6, SAR1B, SARS2, SCAF4, SCPEP1, SDF2, SDK1, SEC13, SEC14L2, SEC24D, SEC61B, SERINC1, SERPINB9, SERPINH1, SFXN1, SFXN4, SGTA, SH2D3A, SH3BP4, SH3KBP1, SHFL, SIRT3, SKAP2, SLC12A2, SLC12A4, SLC18B1, SLC25A10, SLC25A19, SLC25A21, SLC25A23, SLC25A35, SLC25A4, SLC26A2, SLC30A1, SLC30A7, SLC35B2, SLC38A5, SLC39A11, SLC49A4, SLC6A14, SLC71A1, SLC75A1, SLC7A5, SLIRP, SMPD3, SOD2, SORBS3, SPATS2L, SPCS1, SPR, SPRYD4, SPTLC2, SRP19, SRXN1, SSBP1, ST6GAL1, STARD13, STK10, SUCLA2, SUCLG1, SUCLG2, SUMF1, SUMF2, SUPT4H1, SYAP1, SYNGR1, TAP2, TBC1D1, TBC1D2, TCAF1, TCEAL3, TEP1, TES, TFRC, TGFBI, TGM1, TGM2, TIMCC, TIMM10, TIMM13, TMED3, TMEM123, TMEM131, TMEM63B, TNS4, TOMM22, TOR1AIP1, TPM4, TRAPPC14, TRIM16, TRIO, TRMT11, TRMT2B, TSPAN15, TSPAN3, TSTD1, TTC1, TTC22, TTC3, TTI1, TTYH3, TUBGCP4, TUFM, TXN, TXNRD2, UBE2V2, UBL4A, UCHL3, UCK1, UFC1, ULBP2, UNC119, UPP1, UQCR10, UQCRB, UQCRC1, UQCRC2, UQCRFS1, UQCRQ, URB1, USP33, VARS2, VCL, VPS37C, WDR75, YIF1A, YTHDF1, YTHDF2, YTHDF3, ZDHHC18, ZNF765
